Paper: PMC8721912
Source: Rummagene, which extracts columns of genes from supplementary tables. Genes are given as human symbols even where the study used another organism, and not in the table's order.

Column: 12883_2021_Article_2522.nxml--Nearest_gene
Caption: lists of instrument SNPs for each genus of gut microbiota are given in Table **1**  Characteristics of selected SNPs for core gut microbiotaNDUFA9, GALNT8, RP11-234B24.2–C14orf102SHROOM3NSMCE1, FLJ21408, KDM8FLNBSIPA1L3ABCA13HNF4ACOL22A1KRTAP8–1SLC22A13, MYD88, DLEC1, ACAA1, OXSR1C2orf83C1orf183LINC01192SLC2A9, DRD5SLC9A2C14orf37FBLIM1SIX6, C14orf39, SIX1
Genes (28): ABCA13 AKAP3 BNIP2 BNIP3 CD180 CNTN6 COL22A1 DRD5 FBLIM1 FLNB HS6ST1 HS6ST2 INKA2 NAPG NRDE2 PRMT8 RAP2A SHROOM3 SIPA1L3 SIX6 SLC22A13 SLC35F4 SLC9A2 SPRY4 TGS1 TMCO5A TMEM252 TOX3

Column: 12883_2021_Article_2522.nxml--Genes_in_locus
Genes (11): ABCA13 ARMH4 COL22A1 FBLIM1 FLNB HNF4A INKA2 NRDE2 SHROOM3 SIPA1L3 SLC9A2
